Paper: PMC12084564
Gene lists read by software from the paper's tables and supplementary files (Rummagene). Names were converted to human gene symbols, whatever the organism studied; row order is not kept.

Column: 41698_2025_930_MOESM1_ESM.docx-1-Gene
Genes (11): ENO1 GAPDH HK2 LDHA LDHB PDP1 PFKM PGAM1 PGAM2 PGK1 PKM
